Gene lists read by software from the paper's tables and supplementary files (Rummagene). Names were converted to human gene symbols, whatever the organism studied; row order is not kept.

Genes (56): PLA2G2A EGFL7 SPTA1 PYGB GNB2 ANG TIMP3 LGI1 MYOF ITIH3 MMRN2 APOA4 SLPI APOC1 SOD3 IQGAP1 APOE CLU LYZ ELANE AP2A2 F9 IGFALS TSPAN8 APOC4 ALKAL2 PLG C1QTNF5 PRSS1 DPT EFEMP1 CFB CADM1 A2M SERPINF2 LMAN2 BMP5 CACNA2D1 RNASE4 RDX APOA1 SLC2A1 IGFBP7 CPB2 FBLN5 STOM SFRP5 CDH1 INHBC IGFBP5 LIMS1 CD81 APOC3 APCS NHERF2 NENF
Column: pnas.2118510119.sd03.xlsx-Chr_1_AMD_v_Chr_1-Gene

Genes (752): CLTC CD55 APOA2 SYNGR1 S100A4 SPTBN1 EIF3L NES GNB1 POSTN ANXA3 SERPINF1 SERPINA3 BZW1 GNAS SERPINC1 LMNA MYO1C STAT6 TMX4 SYNPO2 EHD1 MMP2 VASP OAF MYO6 ATP1A1 SRI TKT DCXR GGT5 A2M COL8A2 PLCD1 NOTCH3 TGM2 MBLAC2 SORBS1 CALHM5 SLC18A3 CD14 ARCN1 HLA-B HTRA1 C1QBP C1QTNF5 FZD8 APOE SERPIND1 PSAP CD151 PSMD1 GM2A EMILIN2 SLC1A5 KCTD12 PON2 S100A10 CTSD ARPC5 RFTN1 NHERF2 FGA COL4A2 EFNB1 CDH1 MYO1D ITCH CFH S100A13 PMEL SLC44A2 UTRN SCN7A ADAMTSL1 STING1 IQGAP1 RAP1A IGFALS CADM3 EXOC4 AEBP1 STEAP4 ASAH1 C3 VDAC2 SEPTIN11 HSPA8 NRP1 NOG NAMPT SYP SERPINA1 BST1 FBLN5 CFHR1 PYGB B2M APOA5 F13A1 HSP90B1 ACTR2 CAMK2D COL4A3 GSN SLC7A5 TNS2 CD59 PECAM1 PSME1 STIM1 LIMS1 NFASC RAC1 SFRP5 TINAGL1 EGFR AKR1A1 CRIP1 IMPG2 STAT1 ITGA5 ANXA5 MMRN1 TLN1 EPB41L1 PODXL APCS CD9 BSG CDC42BPB ARPC5L NHS LANCL2 NOS3 ENG AGRN CACNA1E SIGLEC1 NCSTN DBNL SLC2A1 GPI SUSD2 SPTB ARPC1A MMP28 TSKU OPTC EPS15L1 GPNMB APOC4 SRPX FN1 GYS1 BMP5 CAND1 PLSCR4 EIF4A1 COL7A1 CDH5 PTGDS CLPTM1 PSMD5 ITGB1 SERPINA5 ITGA3 FBLN1 INHBC NCKAP1 ESYT1 CMA1 PRTN3 PSMC2 SNX5 NHERF1 CHMP1B SPTAN1 PLG LCP1 MRC2 CPNE2 HPX TPSB2 COL1A1 HSPA5 G3BP1 BCAM TYRP1 DSTN DAG1 LAMA5 ANXA11 SYNGR3 PDCD10 C8B MIF SNX6 L1CAM IL17D ITGB4 PSMC3 SPTBN2 ITGB2 GNA11 HBB PRKCA ISG15 RCVRN ITIH4 OGN APOC3 FLG2 MTM1 NIBAN2 CDH13 VAMP5 COL5A3 S100A8 TF LTBP1 ANXA7 RACK1 AKR7A2 ITGB5 EEF1G VEGFB SNX18 MANF LAMB1 COL10A1 MACF1 COL28A1 WNT6 KLHL35 FMNL3 MARCKS DYSF FCGRT ENTPD1 EIF3G C2CD2 KBTBD11 APOD EIF4H PPFIBP1 EEF1B2 LTBP2 CDH19 MYO9A ATP1B1 RNASE4 VAMP2 C4BPA GP5 TNS3 LGALS1 MMRN2 CPB2 TJP1 SERPINF2 GNG12 VAPA COPA EIF4G2 PLEKHO2 ALCAM VTN PIP4K2A CD58 CD47 ISOC1 EEF2 SEPTIN4 APOH COL15A1 ADAM10 LGALS3BP CPNE3 PLXND1 NIPSNAP1 KCNH3 NIPSNAP3A PSMD6 MFAP4 GABARAPL2 INHBE PRSS1 PF4 FMOD SNX2 LIPG IGFBP7 ITGAM MBOAT7 EIF3A ALB PDGFRB PLA2G2A COL11A1 SULF1 CFL2 DEFA1 LIMS2 EIF2S1 PSMC1 SPP2 ADD3 SPARCL1 AP2S1 HSPA1A ACTR3 CFL1 ANKRD18B ATP2B4 LGALS3 PRKAR1A CTSB EEF1A1 TPI1 MPZ CTTN ANXA6 TAX1BP3 STX8 CRP CRYGS ATP1B3 CHTOP CLIC4 RSU1 FARP1 ATP1A2 PYGL ICAM1 FASN FERMT3 GNA13 ANO6 VIT ATP6V1E1 TUFM PLP1 CP CD163 CLU TMEM205 CAVIN3 PPIB VWF JAM3 BPIFA1 MYO1B SLC3A2 NUCB1 EIF5A EIF4A3 PACSIN2 VCAM1 GNB2 NIBAN1 CAPNS1 NRAS ARPC4 COPB1 CRYBA4 C9 AHCYL1 CAV1 VAMP3 QRICH2 NCAM2 EHD2 VDAC3 NMT1 HP SAG PRKAR2B ANGPTL8 ANG COL21A1 LAMA3 VWA1 STAB1 MAGT1 PSMD11 APOL2 SNX3 ITGAX GDF15 FKBP1A MSN ITM2B COL4A1 HLA-C HLA-A SEPTIN8 DCN ALKAL2 GNAI2 COL16A1 S100A6 ORM1 CTSG CLTA RDX CHP1 SAA2 ATP1A3 RTL1 ANPEP ITGAV LBP AMER2 MFAP5 RHO ANXA2 AOC3 ITGA1 SKP1 AP2A1 NUMA1 STX4 LANCL1 TMED10 EXOC3 SEPTIN9 SEMA3B LUM PALM ELMO1 NCAM1 EGFL7 CAPN2 PRXL2A PARVA COL14A1 GLO1 NPNT PODNL1 PPIA RRAS CFHR5 FGL2 SLCO2A1 C1QB EFEMP1 CDH11 CD44 CAVIN2 THEM6 PRKAR2A IGSF8 PPBP MYADM BGN NENF CD81 LMAN2 PRPH RNASE3 GRB2 ANXA4 LGI1 ALPL PRSS23 APMAP CRIP2 ARPC3 CAPG AMBP TXN RTRAF C5 SEPTIN10 TIMP1 SERPINE2 SLC2A3 ENO2 CPA3 CERCAM ATIC EXOC3L2 CAD CNTN1 S100A16 DNAJA2 C8G COL8A1 LTF ESYT2 CHADL ATG9A G6PD HBG1 CTNND1 IDH1 ITGB3 GAP43 HSD17B11 COL4A4 SRP9 PCSK9 ORM2 TNXB ITGA8 IMPG1 ATP6V1C1 PRSS12 RHOG C1QC COL1A2 APOA1 PCSK1N LYZ COPG1 ELANE RECK AKAP12 COL3A1 ASPN AP3D1 EPB41L2 HLA-DPB1 IDH2 LRP8 SERPINB6 DPYSL2 TAGLN ENPEP RBP3 COMT PGD MCAM ITGA6 ART4 CTNNB1 COL6A3 HSPA12A GNAT1 TIMP3 PRKACA LASP1 GPC6 STOM NID2 LRRC17 PSMD3 MYO5A DPT VCL CLEC14A SLPI CAVIN1 ACAT1 IGFBP5 TNS1 EMILIN1 GNAO1 GSTK1 NIPSNAP2 CSNK2B IGLL5 MGP VCAN PDCD6 ITIH2 SRP14 PALM2AKAP2 EDNRB TAGLN2 CAV2 GNG2 ITIH1 SYNM KNG1 RALA KCNH4 OLFML3 CTSZ NPTN ILK YES1 DPYSL3 ECM1 TSPAN18 HLA-DRB1 TMEM119 GNAQ MYOF FRZB PHGDH HBD LRP1 MFGE8 CRTAC1 HSP90AA1 COL5A2 RP2 COL18A1 CACNA2D1 HSPG2 SNTB1 SYT1 EHD4 APOC1 TSPAN8 PLPP3 MFAP2 LRRC47 TMEM245 C8A TRIP10 DMD TTR ABCB1 CGNL1 LPL OLFML1 CFHR3 NME3 SEPTIN7 SEC11A QDPR FBN2 FERMT2 COL2A1 SORT1 CAMP EIF4A2 CTNNA1 PRELP SPTA1 SUB1 ACTA2 PTX3 PODN ANXA1 SERPINH1 SLC1A4 NID1 PTPRS EIF3D NDRG1 PLVAP HSPA12B ITGA2B RPE65 ABI3BP S100A9 EMC1 TJP2 ITIH3 CFB IARS1 CD38 HRG CXCL12 NIPAL4 LAMB2 CRYBB2 ATP6V1A CNTFR C6 PRX ENDOD1 ITPR1 KCNMA1 COL6A2 PALLD CELSR2 FBN1 SORBS2 CRYBB1 CAPN1 ACAN CSPG4 EEF1D PARK7 COL12A1 AP2B1 SERPING1 PRSS3 PCOLCE PLP2 FSCN1 CKAP4 EIF4G1 CASK A1BG SNX12 LAMA4 HPCAL1 FLOT1 HSP90AB1 GNG5 FGG EPB41L3 MMP9 FGB AP2A2 SOD3 PDGFB CPNE1 SOSTDC1 SLC4A1 HBA1 GDI2 VDAC1 GC FLT1 F9 CLTB TLN2 LAMC1 SYNPO HS3ST3B1 CFHR2 AP2M1 PRG2 SYNGR2 NECTIN2 SERPINA4 RARRES2 FLOT2 TGFBI ARPC2 ITIH5 GIT1 ITGA7 CFD NME2 THY1 CADM1 HAPLN1 COL6A1 APOA4 C7 PYGM SAA1 SCG2 PSMD2 VEPH1 IQGAP2 HLA-DRA PLEC FBLN7 ADIRF LAMA2 SNTB2 EZR PDCD6IP
Column: pnas.2118510119.sd02.xlsx-Chr_1_risk_AMD_v_Chr_1_risk-Gene

Genes (26): ANPEP SORBS1 CFB TIMP1 HAPLN1 CD47 BPIFA1 FCGRT DEFA1 CMA1 COL15A1 FBLN5 S100A9 LMAN2 NRP1 VCAM1 CTSG LIMS1 PRKACA ADIRF MMP28 AP2A2 CPA3 COL10A1 PCOLCE LIPG
Column: pnas.202118510.nxml--Protein_gene_identification
Caption: (2%) were significantly different (11 up-regulated and 5 down-regulated). These data are shown in **Table 2**  Proteins with significantly altered levels when comparisons were made between the Chr1 or Chr10 risk groups and the low-risk groupCMA1*CPA3*CTSG*TPSAB1/TPSB2*LIPGAP2A2HAPLN1BPIFA1FCGRTIGKV3-20DEFA1PCOLCEANPEPS100A9LIMS1NRP1CFBCOL15A1SORBS1LMAN2MMP28ADIRFFBLN5C9orf139PRKACAVCAM1CD47COL10A1TIMP1

Paper: PMC9171765
